Source: Rummagene, which extracts columns of genes from supplementary tables. Genes are given as human symbols even where the study used another organism, and not in the table's order.

Genes (1880): AAAS ABCA10 ABCA9 ABCB5 ABCC1 ACAA1 ACAD8 ACAP2 ACBD7 ACKR2 ACR ACRV1 ACSL5 ACTL8 ACTR3 ADAM18 ADAM29 ADAM30 ADAMTS16 ADAMTS20 ADARB2 ADAT2 ADCK5 ADGRG2 ADGRG7 ADH1A ADH1C ADH4 ADIPOQ ADORA3 ADPRS ADRA2A AFF3 AGAP4 AGFG2 AGMO AGR2 AGR3 AGRP AKAP12 AKR1D1 AKR7A3 AKT1S1 AKT2 AKT3 ALDOA ALG10 ALG10B ALG1L2 ALK ALKBH1 ALKBH4 ALPK2 ALS2 ALX1 AMBP AMHR2 AMY1B ANAPC1 ANAPC7 ANGPTL7 ANKRD16 ANKRD34B ANKRD36 ANKRD49 ANKRD54 ANKRD62 ANKS3 ANO3 ANOS1 ANP32D ANTXRL ANXA10 AOC2 APBB2 APBB3 APCDD1L APEX2 APLNR APOA4 APOBEC1 APOF APOL5 ARHGAP11B ARHGAP28 ARHGAP35 ARHGEF10 ARHGEF39 ARL16 ARL17B ARMC12 ARMC3 ARMH1 ARRDC1 ARSA ART4 ASAP2 ASB10 ASB18 ASCL4 ASIC2 ASIC5 ASNS ASPDH ASPG ASPM ASPN ASZ1 ATAD2B ATAD5 ATF1 ATG4A ATG9B ATL1 ATP1A1 ATP2B1 ATP5MG ATP5MGL ATP5MJ ATP6V0A2 ATXN7L3 AUNIP AUP1 AURKA AXIN2 B3GALNT2 B3GAT1 B3GAT2 B3GNT6 BAG5 BAHCC1 BAP1 BARD1 BARX2 BAZ2A BBS10 BCAP29 BCL2L12 BCLAF3 BECN2 BEST3 BHLHE22 BHMT BIRC5 BLM BMP8A BMP8B BOD1L1 BOLA1 BOLL BORCS8 BRAT1 BRD3 BRIP1 BTBD16 BTBD6 BTC BTNL3 BTNL9 BUB3 C10orf62 C10orf88 C11orf65 C16orf82 C17orf78 C19orf44 C1QTNF3 C1orf105 C1orf167 C1orf185 C1orf198 C1orf21 C1orf35 C1orf52 C20orf204 C2CD3 C2CD5 C2orf68 C2orf78 C2orf92 C4orf51 C6orf141 C8A C8orf74 CA1 CA13 CA2 CABLES2 CACNA1S CACNB3 CALCB CALCR CALHM4 CAMKK1 CAPN15 CARD14 CARD18 CARHSP1 CARS1 CASK CASTOR2 CATSPER2 CATSPERD CATSPERG CATSPERT CBLB CBLIF CBLL1 CBR3 CCDC134 CCDC141 CCDC142 CCDC150 CCDC163 CCDC166 CCDC59 CCDC73 CCDC90B CCND1 CCNF CCNJ CCNK CCNL1 CCNP CCNQ CCNYL1 CCSAP CD164L2 CD55 CDC20B CDC25A CDC42EP2 CDC73 CDCP2 CDH15 CDH19 CDK2 CDK5RAP3 CDK6 CDKN2A CDKN3 CDPF1 CDRT15 CELA2A CELA2B CELF4 CEMIP2 CENPA CENPE CENPL CENPM CENPP CENPQ CEP128 CEP152 CEP19 CEP192 CEP20 CEP72 CEP95 CERKL CERS6 CETN1 CFAP119 CFAP20DC CFAP210 CFAP251 CFAP299 CFAP91 CFAP92 CHAF1A CHD7 CHIA CHKA CHN2 CHRM3 CHRNA10 CHRNA3 CHRNA6 CHRNB3 CHRND CHTF18 CIAO1 CIAO3 CILP CILP2 CIMAP1A CIMAP1D CIMAP2 CIT CKAP2 CKAP2L CKS1B CLCF1 CLCNKA CLDN19 CLDN24 CLEC2A CLEC5A CLGN CLK2 CLP1 CLPSL2 CNDP1 CNGA3 CNIH4 CNKSR1 CNOT2 CNOT3 CNTD1 COA3 COA5 COA8 COIL COL10A1 COL11A1 COL12A1 COL1A1 COL20A1 COL24A1 COL8A1 COMMD2 COMMD3 COPS9 COQ6 COX19 CPA5 CPLANE1 CPLX2 CPLX4 CPN2 CPSF4 CPSF7 CRIP2 CRIPT CRISPLD1 CRLS1 CRP CSAD CSAG3 CSF2RA CSNK1A1L CSNK1E CSNK1G1 CSNK2B CST1 CST2 CST4 CST5 CSTF3 CSTL1 CTAG1A CTAG1B CTAG2 CTAGE1 CTAGE6 CTBP1 CTHRC1 CTNNA2 CTSV CTU1 CTXN2 CUL5 CWC15 CWF19L1 CXCL14 CYB5R5 CYP20A1 CYP2A7 CYP2C19 CYP2E1 CYP2F1 CYP2U1 DACH2 DAW1 DAZ2 DAZAP1 DBI DBN1 DCAF8L2 DCK DCLK3 DCTN5 DCUN1D2 DDIAS DDT DDX1 DDX4 DDX52 DDX53 DDX55 DDX56 DEAF1 DEFB108B DEFB109B DEGS2 DENR DGKB DGKQ DHH DHRS9 DICER1 DISC1 DLG3 DMBX1 DMP1 DMRTC1 DMRTC1B DMTF1 DNAH10 DNAH6 DNAI7 DNAJC13 DNASE1 DNASE2B DNER DNHD1 DNLZ DNMBP DNMT3A DOCK4 DOK6 DONSON DOT1L DPEP1 DPF1 DPM1 DPM3 DQX1 DRC10 DRD4 DRG2 DSCAM DUS1L DUS3L DUS4L-BCAP29 DUSP10 DUSP14 DUSP8 DYNC1H1 DYNLL1 DYRK3 DYTN E2F1 E2F2 E4F1 EBF3 EBLN2 EDDM3A EEA1 EFCAB13 EFHB EFTUD2 EHHADH EID2 EIF1AD EIF1AY EIF2B1 EIF4EBP1 EIF6 ELK1 ELMOD2 ELOA2 ELOVL4 EMD EME2 EML1 ENC1 ENSA ENTPD8 EOLA1 EOLA2 EPHA8 EPHB3 EPN1 EPPK1 EPS8L2 ERMARD ERVMER34-1 ESM1 EVI5 EXD1 EXO1 EXOC1 EXOC7 F2RL3 F8A2 FA2H FAHD1 FAM110A FAM111A FAM111B FAM156A FAM177A1 FAM186A FAM186B FAM217A FAM222A FAM236C FAM3A FAM89B FANCB FAP FBL FBRSL1 FBXL4 FBXL8 FBXO11 FBXO5 FDCSP FDXACB1 FERD3L FGA FGF12 FGF13 FGF14 FGF16 FGF18 FGF19 FGF23 FGF3 FGF9 FIGN FIP1L1 FIRRM FIZ1 FKBP1B FKBP5 FKBP6 FLG2 FLRT1 FMR1NB FOXD3 FOXD4L1 FOXD4L4 FOXG1 FOXJ1 FOXM1 FOXN1 FOXN2 FOXS1 FPGT-TNNI3K FRG2B FRMPD3 FRS2 FRYL FSCN3 FSHB FSTL5 FTSJ1 FUNDC2 FUS FUT9 FXYD3 FYB2 FZD5 FZD9 G6PD GAB4 GABPA GABPB1 GABRA2 GABRB2 GABRD GAGE1 GAGE12B GAGE12C GAGE12G GAGE13 GAGE2A GAL GAL3ST1 GALNT17 GALNT2 GALR2 GAP43 GAS2L2 GAS2L3 GATC GBA1 GCG GCGR GCLC GCN1 GCNA GDA GDF3 GDI1 GFUS GFY GGT1 GIGYF1 GINS1 GINS2 GINS3 GJC3 GKN1 GLCCI1 GLRA3 GLRX2 GLYAT GNA12 GNAT1 GNG14 GNG3 GNGT1 GNL3L GNPTG GOLGA6C GOLGA7B GOLT1A GON4L GP6 GPAM GPC2 GPCPD1 GPHB5 GPR148 GPR179 GPR35 GPR45 GPR61 GPR78 GPR88 GPX5 GREM2 GRHL1 GRID2IP GRIN2C GRK2 GRM3 GRM7 GRXCR2 GSAP GSKIP GTF2H3 GTF2IRD1 GTPBP6 GUCA1B GUCD1 GYPA H2AC11 H2AZ1 H2BC10 H2BC9 H3C14 H3C7 H4C15 H4C2 HAO2 HARS2 HAS1 HASPIN HBM HCFC1 HECW2 HELT HEMGN HERPUD1 HESX1 HGFAC HGS HIC2 HIF1A HJV HMGCS2 HMMR HNF1A HNF4G HNRNPDL HNRNPH1 HOXA1 HOXA10 HOXA4 HOXB5 HOXB6 HOXB7 HOXB8 HOXC10 HOXC11 HOXC12 HOXC13 HPCAL1 HPGD HS1BP3 HS3ST5 HSD3B2 HSF4 HSFX1 HSPA12A HSPA2 HSPB1 HSPBP1 HTRA2 HUS1 IAPP IBSP IDH3G IDNK IDUA IFI27L1 IFNL3 IFT140 IFT172 IFT25 IFT43 IFT80 IFT81 IGF2BP3 IGFBP1 IGFL2 IL11 IL13 IL17REL IL31RA IL37 IL38 IL9 IL9R IMMP1L INCENP INHBA INTS7 IP6K2 IPO9 IQCC IQCM IRF2BPL ISM1 ITFG1 ITIH6 IZUMO1 JADE3 JPT1 KANSL1L KCNA10 KCND2 KCNG3 KCNH6 KCNJ16 KCNJ4 KCNK12 KCNMB3 KCNU1 KCTD16 KDM4A KDM6A KHDRBS1 KHDRBS2 KIAA0825 KIF15 KIF18B KIF20B KIF2C KIR2DL3 KIRREL3 KISS1 KLB KLHDC8A KLHL17 KLK13 KLK4 KLK8 KLRG2 KMT2D KMT5B KMT5C KNTC1 KPNA7 KRCC1 KREMEN1 KRIT1 KRR1 KRT28 KRT31 KRT37 KRT71 KRT72 KRT73 KRT80 KRT85 KRTAP13-1 KRTAP13-2 KRTAP13-4 KRTAP19-3 KRTAP20-2 KRTAP20-4 KRTAP21-3 KRTAP22-1 KRTAP26-1 KRTAP5-10 KRTAP5-2 KRTAP6-3 LAGE3 LAMA1 LAMP5 LAMTOR3 LAMTOR4 LANCL2 LAS1L LDHC LDLRAD3 LDLRAD4 LEFTY2 LEMD3 LENG1 LHFPL5 LHX1 LHX3 LHX6 LHX9 LIMD1 LIN28A LIN7A LINC02210-CRHR1 LLPH LNPK LOC100286986 LOC100652777 LOC100996598 LOC101060341 LOC102723407 LOC102723971 LOC102724877 LOC105371932 LOC105372704 LOC107986800 LOC112268080 LOC112268186 LOC389831 LOX LPGAT1 LRG1 LRP8 LRR1 LRRC15 LRRC20 LRRC36 LRRC37A3 LRRC45 LRRFIP2 LRRN4 LSG1 LSM8 LTO1 LY6G6F LYG1 LYPD1 LYSMD1 LYZL4 LZTR1 MAB21L3 MAB21L4 MAEL MAFK MAGEA1 MAGEA8 MAGEB2 MAGEB5 MAGEC2 MAGI3 MANEA MAP2K6 MAP3K21 MAP4K3 MAP9 MAPK10 MAPK11 MAPK15 MAPKAPK5 MARCHF10 MARCHF4 MARK1 MAST1 MASTL MATN3 MBD4 MBOAT7 MC3R MC5R MCF2L MCM10 MCM8 ME3 MED13L MED19 MED23 MED25 MED8 MEDAG MEF2B MEI4 MEPE METTL18 METTL25 MFAP3L MFSD11 MGME1 MICAL2 MICALL2 MIP MKRN2OS MLANA MLEC MLF1 MLH3 MLIP MLLT11 MMAA MMD2 MME MMP11 MMP3 MMS19 MOGAT2 MON2 MORN5 MRE11 MRGPRG MRI1 MRPL17 MRPL2 MRPL21 MRPL32 MRPL43 MRPL55 MRPS24 MS4A12 MS4A15 MS4A18 MSANTD1 MSH3 MSH4 MT3 MTA1 MTFR2 MTG1 MTG2 MTHFR MTMR1 MTMR2 MTMR3 MUC15 MXD4 MYADML2 MYBL1 MYEOV MYH1 MYH13 MYH15 MYH4 MYH7B MYH8 MYL10 MYL5 MYLK2 MYO3B MYOG MYOT MYPN MYRFL MYT1L NAA10 NAA15 NAA20 NAA30 NAA60 NADSYN1 NALCN NAPEPLD NAT16 NAT8 NAV1 NBAS NBPF12 NBPF4 NBPF6 NBPF8 NCAM2 NCAPD3 NCAPH NDUFA12 NDUFA3 NDUFC1 NECAB2 NEFM NEMF NEMP1 NETO1 NEU3 NEU4 NEUROD2 NEUROD4 NIPBL NKAIN2 NKAPD1 NKTR NKX2-5 NKX3-2 NLRP12 NMD3 NME2 NME3 NMUR2 NOBOX NOC4L NOCT NOL11 NOL4 NOMO3 NOS3 NOTCH2NLB NOTUM NOX1 NOX4 NOXA1 NOXO1 NPBWR1 NPC1L1 NPHP1 NPHP3 NPIPA2 NPIPB13 NPIPB15 NPIPB3 NPIPB5 NPIPB8 NPIPB9 NPLOC4 NPM3 NPPA NPY NPY2R NPY5R NR5A1 NRAS NRCAM NRG3 NSD1 NSDHL NSG2 NSL1 NT5C3A NTM NUAK2 NUBP2 NUCKS1 NUDT1 NUFIP1 NUP107 NUP153 NUP210 NUP210L NUP214 NUP62CL NUP85 NWD2 NXPH1 NXT2 OAZ1 OCIAD2 ODAD1 ODAM OFD1 OLIG3 OLR1 OMG OMP OOEP OPN4 OR10H2 OR11H4 OR11H6 OR13C5 OR14K1 OR1B1 OR1L4 OR2A4 OR2A5 OR2AJ1 OR2C3 OR2M3 OR2T6 OR2V2 OR4C11 OR4F17 OR4F5 OR4N5 OR51F2 OR51I1 OR52E4 OR52E5 OR52N5 OR56A3 OR5B2 OR6B2 OR8K3 ORC1 OST4 OTOGL OTOR OVCA2 OVGP1 OXGR1 OXR1 P2RX3 P2RX4 PABIR2 PABPC1L PACS1 PACSIN3 PAGE2 PAGE2B PAGE5 PALB2 PALS1 PAN2 PAN3 PAPOLB PAQR5 PARPBP PATE1 PATE2 PCBP2 PCDH12 PCDH15 PCDH20 PCDHB11 PCDHGA3 PCDHGA4 PCDHGB2 PCF11 PCGF1 PCNX2 PCNX3 PCSK1 PCTP PDE1A PDE6A PDGFB PDS5B PDSS1 PEX26 PGC PGM2 PGM2L1 PGP PGRMC2 PHB2 PHETA1 PHGR1 PIDD1 PIGC PIGQ PIH1D2 PILRB PIN4 PIP PKD1L1 PKMYT1 PLAC1 PLAC8L1 PLEKHD1 PLIN5 PLK4 PLPPR1 PLXNA3 PLXNB3 PMEL PMP2 PNKP PNPLA7 PNPLA8 POFUT2 POGZ POLE2 POLE3 POLQ POLR2B POLR2J POLR2L POM121 POMT2 POP4 POP5 POSTN POTEA POU2AF3 POU3F2 POU3F3 POU3F4 POU5F2 PPFIA1 PPHLN1 PPIH PPIL6 PPIP5K2 PPOX PPP1CB PPP1R35 PPP2R1B PPP2R5E PRB2 PRDM12 PRDM4 PRDM7 PREP PRH1 PRIM1 PRKAA2 PRKAR2A PRND PROC PROSER2 PROSER3 PROX2 PRR11 PRR22 PRR27 PRRC2C PRSS48 PRSS53 PRSS56 PSEN1 PSMA3 PSMA7 PSMB2 PSMB3 PSMB4 PSMC3IP PSMC6 PSME4 PSMF1 PTCD1 PTCD3 PTCHD3 PTF1A PTGDR2 PTMS PTOV1 PTP4A3 PTPN20 PTPN23 PTPN5 PTPRM PTPRQ PTPRR PTX4 PUM2 PURB PUSL1 PWP1 PYROXD2 QRICH1 QRICH2 RAB24 RAB29 RAB40C RAB43 RAB5IF RABL2A RAC1 RAC3 RAD18 RAD51AP1 RAD54B RAF1 RALY RAMP1 RANBP1 RAPGEF5 RAPH1 RASD1 RASGEF1C RASSF7 RBBP5 RBM15 RBM19 RBM25 RBM48 RBX1 RC3H1 RCBTB1 RCE1 RCOR3 RD3L RDH13 RDH16 RDM1 REDIC1 REELD1 REG1B REST RETREG3 REXO4 RFC1 RFC2 RFC5 RFESD RFNG RFPL4B RFXANK RGPD1 RGS2 RHBDD3 RHBG RHNO1 RHOBTB1 RHOT1 RIBC2 RICTOR RIF1 RIPPLY3 RLBP1 RLF RLN3 RMP64 RNASE10 RNF144A RNF169 RNF181 RNF182 RNF224 RNF24 RNF34 RNF43 RNFT2 RNPS1 RO60 RP9 RPEL1 RPGRIP1 RPIA RPL10 RPL10L RPL13 RPL9 RPS11 RPS19 RPS6KA6 RPSA2 RPUSD1 RRBP1 RRM2 RRP1B RSKR RSRC2 RTKN RTL10 RTL3 RUMY1 RUMY2 RXFP3 SAMD4B SAPCD1 SART3 SAXO5 SCAF1 SCAF11 SCGB1C1 SCIN SCML2 SCN1A SCN2A SCRT1 SCT SCX SCYL3 SDR9C7 SEC13 SEC31A SELENOH SELENOO SELENOP SEM1 SEMA3F SEMA4F SEMG1 SEPTIN3 SERPINA7 SERPINC1 SERPIND1 SERPINE3 SETD4 SETD7 SF3B6 SFMBT1 SFR1 SFRP5 SGK3 SGO1 SH2D1B SH3BP5L SH3TC2 SHC4 SHD SHISA7 SHLD1 SIM1 SIM2 SIRT4 SIRT7 SKP2 SLC10A4 SLC12A3 SLC12A9 SLC13A1 SLC1A1 SLC22A14 SLC22A25 SLC25A14 SLC25A45 SLC25A51 SLC26A2 SLC26A3 SLC26A5 SLC28A3 SLC34A3 SLC35F3 SLC38A1 SLC38A11 SLC38A2 SLC38A4 SLC39A5 SLC39A8 SLC3A2 SLC49A3 SLC4A2 SLC5A10 SLC5A2 SLC67A1 SLC6A13 SLC6A14 SLC6A20 SLC7A10 SLC7A11 SLCO1B3-SLCO1B7 SLCO1C1 SLCO4A1 SLF1 SLFNL1 SLX4 SMC1B SMC3 SMC4 SMCO3 SMIM17 SMIM30 SMIM43 SMIM9 SMOX SMPD4 SMUG1 SMURF1 SMURF2 SMYD2 SNAPC4 SNF8 SNRNP40 SNTG2 SNW1 SOX1 SOX10 SOX11 SOX14 SOX21 SOX6 SP5 SP9 SPAG11B SPAG4 SPAG6 SPATA1 SPATA33 SPATC1L SPC25 SPDYE1 SPDYE12 SPDYE14 SPDYE17 SPDYE2 SPDYE2B SPDYE5 SPECC1 SPEF2 SPEM1 SPEM2 SPEN SPIN2A SPINK1 SPINK14 SPINK6 SPMIP11 SPPL2B SPPL2C SPPL3 SPRING1 SPRN SPRTN SPZ1 SRARP SRGAP1 SRRM1 SRRM2 SRRT SRSF9 SSC4D SSR4 SST SSTR1 ST6GALNAC1 ST7 ST8SIA5 STAM STC2 STK31 STMN2 STON2 STRIT1 STUB1 STX3 STX6 STYX SUGP1 SULT1A2 SULT1C3 SULT4A1 SUMO3 SUMO4 SUV39H1 SUZ12 SYT4 SYT9 SYTL1 TAC4 TACC3 TACO1 TAF11 TAF15 TAF1B TAF4 TAF6L TAMM41 TANC2 TARBP2 TAS1R1 TAS2R1 TAS2R30 TAS2R38 TAS2R42 TAS2R8 TAS2R9 TASOR TASOR2 TASP1 TBC1D15 TBC1D24 TBC1D3 TBC1D32 TBC1D3B TBC1D3D TBC1D3K TBC1D3L TBK1 TBKBP1 TBPL1 TBR1 TBX18 TCF23 TCF24 TCFL5 TCHH TCTN2 TEC TEDC1 TEDDM1 TEFM TEKT2 TELO2 TENT4A TERB1 TERB2 TERT TEX101 TEX12 TEX14 TEX29 TEX35 TEX44 TEX55 TFAP2B TFAP2E TFPT TFR2 TGIF1 THBS2 THBS3 THOC1 TIAL1 TIGD1 TIMM8B TLX2 TM4SF1 TMBIM4 TMED6 TMEM115 TMEM116 TMEM144 TMEM150A TMEM165 TMEM175 TMEM181 TMEM184B TMEM202 TMEM215 TMEM218 TMEM234 TMEM236 TMEM244 TMEM38B TMEM44 TMEM59L TMEM60 TMEM81 TMEM89 TMIGD1 TMPO TMPRSS11E TMPRSS15 TMTC2 TMUB1 TNFAIP1 TNFSF4 TNNT2 TNP2 TOB2 TOGARAM1 TOMM20L TOMM7 TOP3A TOR1AIP2 TPR TPTEP2-CSNK1E TRABD TRAIP TRAPPC12 TRAPPC3 TRDN TRIM26 TRIM44 TRIM59 TRIM62 TRIM65 TRIM74 TRIT1 TRMT1 TRMT112 TRMT6 TROAP TRPC5OS TRPV5 TSGA13 TSLIG1 TSNAX TSR3 TSSK3 TTC29 TTC32 TTC9 TTC9C TTLL6 TTLL8 TTN TTR TTYH1 TUBA3E TUBAL3 TUBB8B TUT1 TXNDC2 TYR U2AF2 UBALD1 UBALD2 UBE3B UBE4A UBL4A UBTF UCKL1 UCN UCP1 UCP3 UGT1A3 UGT2A3 UGT2B10 UGT2B15 UGT2B4 UGT8 ULBP1 ULBP2 UNC5CL UNC80 UPK1B UQCC4 URGCP UROC1 USP14 USP18 USP30 USP38 USP6NL UTP6 UXT VAX1 VCF1 VCPKMT VCX2 VCX3A VCX3B VEZT VHL VIP VMA21 VPS37B VPS51 VRK1 VRK3 VTI1A VWA3A VWA3B WASF1 WASHC1 WDFY3 WDHD1 WDR13 WDR24 WDR27 WDR35 WDR37 WDR53 WDR70 WDR72 WDR74 WDR77 WDR90 WDR97 WFDC10A WFDC3 WFIKKN1 WHRN WNK3 WNT7B WNT9B XAGE1A XAGE1B XAGE5 XKR6 XKRX XPO4 YBX1 YJEFN3 YTHDF1 YY1 ZBED1 ZBTB12 ZBTB2 ZBTB41 ZBTB43 ZC2HC1B ZC2HC1C ZC3H11B ZC3H3 ZC3HC1 ZCCHC4 ZCWPW1 ZDHHC11B ZDHHC20 ZDHHC22 ZFAND4 ZFC3H1 ZFP28 ZKSCAN5 ZMAT1 ZMIZ2 ZMYM1 ZMYM3 ZNF138 ZNF14 ZNF160 ZNF174 ZNF184 ZNF189 ZNF195 ZNF2 ZNF212 ZNF239 ZNF250 ZNF254 ZNF256 ZNF26 ZNF263 ZNF275 ZNF280A ZNF281 ZNF316 ZNF341 ZNF347 ZNF404 ZNF410 ZNF426 ZNF431 ZNF432 ZNF44 ZNF460 ZNF461 ZNF468 ZNF470 ZNF473 ZNF502 ZNF510 ZNF518B ZNF525 ZNF528 ZNF541 ZNF543 ZNF556 ZNF560 ZNF568 ZNF578 ZNF579 ZNF582 ZNF585B ZNF589 ZNF597 ZNF598 ZNF618 ZNF620 ZNF646 ZNF649 ZNF66 ZNF664 ZNF665 ZNF668 ZNF676 ZNF681 ZNF695 ZNF701 ZNF716 ZNF718 ZNF723 ZNF724 ZNF726 ZNF75A ZNF761 ZNF764 ZNF765 ZNF77 ZNF780A ZNF787 ZNF789 ZNF79 ZNF804B ZNF808 ZNF813 ZNF816-ZNF321P ZNF83 ZNF839 ZNF841 ZNF85 ZNF91 ZNHIT2 ZNRF3 ZP1 ZRANB2 ZSCAN10 ZSCAN21 ZSCAN32 ZSCAN5A ZSWIM1 ZWINT
Column: JCMM-27-1947-s004.xlsx-gene_cluster-cluster10
Caption: package, with a total of 4005, 2925, and 102 yielded from each comparison (Data **S2**)  Data S2  Click here for additional data file

Genes (1832): A1CF A3GALT2 AADAT AAK1 AASDH AASDHPPT ABCA3 ABCB10 ABCB11 ABCE1 ABCG5 ABHD11 ABHD12 ABL2 ACAD10 ACAD9 ACADL ACBD6 ACOX3 ACP1 ACP4 ACSBG2 ACSM2B ACTR2 ACTR3C ACVR2B ADAM21 ADAMTS13 ADAMTS3 ADGRA3 ADGRV1 ADH6 ADI1 ADIG ADNP ADO ADPGK ADPRHL1 ADSS2 AGAP5 AGBL4 AGBL5 AGO2 AGRN AHCTF1 AHRR AK2 AKAP1 AKAP9 AKT1 ALCAM ALG14 ALG6 ALG9 ALLC ALOX12 ALOX15 ALYREF AMH AMMECR1 ANAPC5 ANGEL1 ANGPTL3 ANKHD1 ANKHD1-EIF4EBP3 ANKIB1 ANKK1 ANKRD24 ANKRD37 ANKRD61 ANKS6 ANKUB1 ANKZF1 ANLN ANTKMT AP1G2 AP1S1 AP1S3 AP4M1 APOOL APPL1 AR ARFIP1 ARHGAP11A ARID2 ARID4B ARL17A ARL6IP6 ARL8A ARPC1A ARPC3 ARPC5L ARR3 ASAH2B ASB11 ASB14 ASF1B ASIC3 ATAD3A ATF4 ATF5 ATF6 ATG101 ATG2B ATOH7 ATP13A1 ATP2A1 ATP2B2 ATP5ME ATP5MF ATP5PD ATP6AP1 ATP6V0C ATP6V1A ATP8A2 ATRIP ATXN2 ATXN7L3B AURKAIP1 AURKB AXDND1 AXIN1 AZI2 B3GNT4 B4GALT4 BAAT BAIAP2L2 BAIAP3 BANF1 BARX1 BAZ1A BCAP31 BCKDK BCL7A BCS1L BDP1 BEND4 BEST2 BET1 BICDL2 BIK BIRC6 BLZF1 BMP6 BOLA2-SMG1P6 BOLA2B BRCA1 BRCC3 BRF1 BRI3 BRIX1 BROX BRWD3 BSCL2 BSND BUB1 BUB1B BUD23 BUD31 C11orf42 C11orf52 C11orf71 C12orf76 C13orf42 C19orf18 C19orf53 C19orf67 C19orf73 C19orf81 C1QTNF12 C1QTNF9B C1orf116 C20orf173 C21orf140 C21orf58 C2orf72 C3orf62 C6orf62 C7orf25 C8orf76 CABP4 CACNA1D CACUL1 CAD CADM1 CALB1 CAMKK2 CAMP CAND1 CAPN7 CAPRIN1 CASP6 CATIP CATSPERE CAVIN4 CBX1 CBX2 CBX3 CCDC116 CCDC120 CCDC138 CCDC14 CCDC15 CCDC154 CCDC18 CCDC191 CCDC40 CCDC51 CCDC62 CCDC77 CCDC78 CCDC83 CCDC85C CCDC86 CCNB2 CCNB3 CCNE2 CCNT1 CCT2 CCZ1 CD36 CDC20 CDC42SE1 CDC45 CDC6 CDCA2 CDCA3 CDCA5 CDCA8 CDH4 CDK1 CDK13 CDK16 CDKN2C CDRT4 CDT1 CDV3 CEBPG CEBPZOS CELF5 CELSR3 CENPF CENPI CENPO CENPU CEP170B CEP295 CEP43 CEP44 CEP55 CEP83 CEP97 CERS2 CFAP100 CFAP206 CFAP298 CFAP44 CFAP45 CFAP47 CFAP68 CFAP77 CFHR4 CFL1 CHAC2 CHCHD2 CHCHD7 CHEK1 CHERP CHLSN CHRAC1 CHRM5 CHRNA2 CHRNA5 CHSY1 CHTOP CIMIP2A CIMIP2B CINP CIPC CKAP5 CKS2 CLBA1 CLCC1 CLDN12 CLDN2 CLDN34 CLDN4 CLDN8 CLEC18C CLHC1 CLIP1 CLOCK CLSPN CLUL1 CMC1 CNBP CNGA1 CNIH2 CNKSR2 CNOT10 CNOT12 CNST COA1 COA6 COBLL1 COG5 COG7 COL28A1 COL6A6 COMP COMTD1 COPS6 COQ5 CORT COX16 COX17 COX20 COX6A1 COX8C CPB2 CPEB2 CPOX CPSF3 CPSF6 CPTP CRACDL CRACR2B CRAT CRCP CREB3L1 CREB3L2 CRLF1 CRNKL1 CRYGS CSAG1 CSTF1 CSTF2 CTAGE9 CTBP2 CTNND1 CTTN CYB5A CYP1A2 CYP26A1 CYP2C18 CYP3A4 CYP4A22 CYP51A1 CYSRT1 DAAM1 DBF4 DCAF1 DCAF4 DCAF4L1 DCAF8 DCDC1 DCST2 DCTPP1 DCUN1D5 DCXR DDB1 DDN DDX39A DDX54 DDX59 DECR2 DEDD DEFA5 DEFB129 DEGS1 DENND1B DEPDC1B DEPDC4 DFFA DGAT1 DGAT2L6 DGKK DHCR24 DHX30 DHX34 DHX57 DIP2B DIS3L2 DISP2 DKC1 DLG2 DLGAP5 DLL3 DNA2 DNAH12 DNAH14 DNAH3 DNAJB7 DNAJC2 DNAJC30 DNAJC4 DNAJC5 DNAL1 DNASE1L1 DNASE1L2 DPY30 DRAXIN DRC3 DTD1 DTL DTX3L DTYMK DUS4L DUSP28 DVL1 DVL3 DYNC2I2 DYNLRB1 DYNLT2 DYRK1B E2F3 E2F7 E2F8 EBAG9 EBPL ECEL1 ECT2 EDEM1 EDEM3 EDF1 EDRF1 EEF1D EEF1G EFCAB10 EFCAB12 EFCAB6 EFNA1 EFNB2 EGF EGLN1 EHBP1 EIF3B EIF3C EIF3M EIF4E2 EIF4EBP3 EIF4H ELL2 ELOB EMC10 EMC9 EME1 EMSY ENO1 ENPP3 ENTPD6 ENTPD7 ENY2 EPCAM EPM2AIP1 EPN3 EPS8L1 ERAL1 ERBB4 ERCC4 ERCC6L ERG28 ERH ERICH2 ERN1 ERP29 ERRFI1 ERVH48-1 ESCO2 ESF1 ESPL1 ETV3 EXOC5 EXOC8 EXOSC2 EXOSC4 EZH2 F2R F8A3 FAAP100 FADS2 FAM107B FAM110B FAM120C FAM133B FAM135B FAM174C FAM185A FAM193A FAM209A FAM20B FAM220A FAM221A FAM222B FAM76B FAM81B FANCD2 FANCG FANCI FANK1 FARP1 FARS2 FARSB FASTK FASTKD2 FASTKD3 FASTKD4 FBP2 FBXL13 FBXL16 FBXL18 FBXL20 FBXL6 FBXO45 FBXW11 FBXW8 FDPS FEN1 FER1L6 FGFR3 FIBP FKBPL FLAD1 FNDC1 FNTB FOXB2 FOXD4L5 FOXH1 FOXJ3 FOXK1 FOXK2 FOXRED1 FRMPD1 FRS3 FSAF1 FSD1L FSD2 FSIP2 FUCA2 FUT1 FUT5 FUZ FZD4 G2E3 GAA GALE GAR1 GARIN1B GARIN2 GARIN5A GATAD1 GATAD2A GATD1 GBF1 GBX2 GCA GCFC2 GCM1 GCSAML GDAP1 GEMIN2 GET4 GFER GGA1 GGCX GINS4 GIT1 GLB1L2 GLI4 GLRA2 GLRX5 GLT8D1 GLYATL1B GNAI1 GNAT2 GNB1L GNB2 GNG5 GOLGA3 GOLGA8S GP2 GPATCH2 GPN1 GPN3 GPR137C GPR152 GPR157 GPRASP2 GPS1 GRAMD1C GRB14 GRB7 GRIFIN GRIN1 GRIN3A GRTP1 GRXCR1 GSC GSG1 GSK3B GSTA4 GTF2E1 GTF3A GTF3C2 GTF3C3 GTF3C4 GTPBP10 GTPBP3 GTSE1 GUCY1A1 GUK1 GUSB GVQW3 H1-0 H1-10 H1-3 H2AC12 H2AC14 H2AC16 H2AC21 H2AC8 H2AJ H2AX H2BC18 H2BC26 H2BC3 H2BC7 H3-5 H3C1 H3C13 H3C2 H4C9 HACD2 HAGHL HAO1 HAPSTR1 HARBI1 HAUS3 HAUS6 HAX1 HCAR1 HCN3 HDGF HEATR1 HECTD1 HEMK1 HERC3 HERC4 HES4 HILPDA HIP1 HIPK2 HIVEP2 HJURP HMGB3 HMGCS1 HMGXB3 HNRNPA2B1 HNRNPA3 HNRNPU HOXA9 HOXB9 HOXC4 HOXC5 HOXC6 HOXC8 HOXC9 HPS3 HPS4 HS3ST1 HSBP1L1 HSD11B1L HSD17B3 HSD17B6 HSD17B7 HSF2BP HSFX3 HSPA14 HTR2B HYLS1 IAH1 IBA57 IFRD1 IFT122 IFT22 IFT27 IFT57 IFT70A IGFL4 IGFN1 IL1RAPL1 INIP INO80B INPP4B INPPL1 INSL5 INSM1 INTS1 INTS15 IQCB1 IQCE IQGAP3 IRAK1 IRF2BP1 IRF6 IRX4 ISG20L2 ITGB3BP ITGBL1 ITIH2 JMJD1C JPH1 JRK JRKL JTB KANSL2 KAT2A KATNAL2 KCMF1 KCNJ14 KCTD13 KCTD20 KCTD21 KDM1A KDM3A KDM4B KDM5B KDM7A KHDC4 KIAA0586 KIAA1143 KIAA1549 KICS2 KIF11 KIF14 KIF18A KIF23 KIF24 KIF25 KIF4A KIFC1 KIFC2 KLHL31 KLK11 KLK15 KNL1 KNOP1 KPNA6 KRTAP5-1 KRTAP5-9 KRTCAP2 LCMT1 LCORL LEMD2 LFNG LGR4 LIAS LIG4 LILRA4 LIMS1 LITAFD LLGL2 LMNB2 LMO7 LOC100288966 LOC101929805 LOC102723728 LOC102723996 LOC102724159 LOC107987067 LOC112268145 LOC112268260 LPAR2 LPL LRATD1 LRGUK LRIF1 LRP2BP LRRC14 LRRC19 LRRC24 LRRC39 LRRC40 LRRC56 LRRC63 LRRC69 LRRFIP1 LRRIQ1 LRRIQ3 LRWD1 LSM12 LSM14B LSM3 LSM5 LSM7 LTBR LTC4S LTV1 LY6G6C LYAR LYPD2 LYRM1 MACROD1 MAEA MAGEA12 MAGEA2B MAGEC1 MAGOHB MAJIN MAML1 MANSC4 MAP1LC3C MAP3K10 MAP3K13 MAP3K9 MAPK12 MAPK1IP1L MAPK8 MARCHF7 MARCHF8 MARCHF9 MARK2 MAVS MAZ MBLAC2 MCM2 MCM7 MCRIP2 MDH1B MDM4 MED13 MED17 MED26 MEF2D MEGF10 MEIOC MELK MEN1 MEPCE METAP2 METTL1 METTL13 METTL26 METTL27 METTL2A METTL2B METTL6 METTL9 MEX3D MFAP5 MGAT2 MGAT4D MICOS10-NBL1 MIMS1 MINAR1 MIOX MIPEP MIS18A MISFA MISP MIX23 MKI67 MLLT1 MMACHC MMP21 MND1 MOGS MOK MON1A MORN2 MOSPD3 MPHOSPH9 MPLKIP MPP4 MPV17 MPV17L2 MPZL1 MPZL3 MRAP MRM2 MROH1 MRPL16 MRPL33 MRPL36 MRPL48 MRPL53 MRPL57 MRPL9 MRPS10 MRPS17 MRPS21 MRPS23 MRPS34 MRRF MRTO4 MS4A10 MSH2 MSH5 MSH6 MSI1 MSI2 MSL2 MSTN MTA3 MTBP MTCL2 MTERF1 MTERF2 MTIF3 MTOR MTPAP MTTP MXD3 MYBPC1 MYCBP MYF6 MYO10 MYO19 N4BP2 NAA25 NAA50 NACA2 NAMPT NAT9 NBEAL1 NBPF11 NBPF26 NCAPG NCAPG2 NCBP2AS2 NCBP2L NCEH1 NCKAP5 NCOA5 NDRG1 NDUFB1 NDUFB10 NDUFB7 NDUFS8 NDUFV1 NDUFV3 NEIL3 NEK2 NEK3 NEK4 NELFA NELFE NET1 NETO2 NFIL3 NFXL1 NGLY1 NHERF2 NHLRC1 NIN NKAIN1 NKIRAS1 NKIRAS2 NKRF NKX2-1 NKX2-6 NLK NLRP2B NLRP5 NME1 NME6 NMRK2 NOL10 NOMO1 NOP56 NOPCHAP1 NOXRED1 NPIPB4 NPIPB6 NPNT NPPB NPRL2 NPRL3 NPW NR2C2AP NR2F6 NRARP NRBP2 NRXN3 NSD2 NSRP1 NSUN4 NSUN5 NSUN6 NSUN7 NT5DC3 NTHL1 NTNG2 NUBPL NUDCD3 NUDT4 NUDT8 NUF2 NUFIP2 NUMA1 NUP133 NUP155 NUP35 NUP37 NUP43 NUP98 NUSAP1 NUTF2 NUTM2F NVL OCEL1 ODAD4 ODF4 ODR4 OGT OIP5 OPLAH OR10G2 OR10H1 OR13A1 OR13C2 OR1C1 OR1K1 OR2A14 OR2AG1 OR2B6 OR2T8 OR51E1 OR52I1 OR52K1 ORC2 OSER1 OSGEPL1 OTP OTUB1 OVOL2 OVOL3 P4HA3 PAAF1 PACSIN1 PAFAH1B3 PANX2 PAPOLA PARD6B PATE4 PAX6 PBK PBRM1 PCBD1 PCDHA11 PCED1A PCGF2 PCGF3 PCID2 PCLAF PCLO PCNA PDAP1 PDC PDCD11 PDCD4 PDCD6IP PDE7A PDE9A PDHX PDILT PDPK1 PDRG1 PDZD11 PET100 PEX13 PFDN2 PFDN4 PFKFB1 PFKFB2 PFN4 PGAP3 PGAP6 PGBD2 PHF6 PHKA2 PI4K2B PIAS3 PIERCE1 PIGG PIK3R3 PIMREG PIP5K1A PKN1 PLA2G4E PLA2G6 PLAGL2 PLBD2 PLEKHA7 PLEKHA8 PLEKHN1 PLGLB2 PLIN1 PLK1 PLOD3 PLPPR4 PLSCR5 PLXNA1 PLXNB2 PM20D2 PMCH PMS1 PNN POC1A POGK POLD4 POLE POLR1A POLR1B POLR1D POLR2G POLR2H POLR3H POM121C POMP POP1 POP7 POPDC3 POR POU2AF2 PP2D1 PPFIA4 PPIA PPIL2 PPM1A PPM1G PPM1J PPP1CA PPP1R14B PPP1R15B PPP1R16A PPP1R3E PPP2R3A PPP4R3B PPP6R3 PRAC1 PRAC2 PRC1 PRCC PRDX6 PRELID1 PRG4 PRKAB2 PRKCD PROSER1 PRPF19 PRPF39 PRPF40A PRR15L PRR16 PRR19 PRRG2 PRSS23 PRUNE1 PSMA2 PSMA6 PSMC2 PSMC5 PSMD1 PSMD12 PSMD3 PSMD4 PSMG3 PTK6 PTMA PTRH2 PTTG1 PUS1 PUS7 PUS7L PWWP2B PYGO1 QPCTL QTRT2 RAB11FIP3 RAB21 RAB22A RAB26 RAB39B RAB3GAP2 RAB3IP RAB5A RABGEF1 RABL3 RACGAP1 RAD23A RAD52 RAD54L RAD9B RALA RALGAPA1 RALGPS2 RANBP17 RANBP2 RBBP6 RBIS RBM10 RBM4 RBM8A RBMX2 RBP2 RCAN3 RCC2 RDH12 RDH14 RECQL4 REEP3 RETSAT REXO5 RFC3 RFT1 RGL2 RGPD2 RHBDD2 RHBDF1 RHBDL1 RHEB RHOU RHPN1 RIBC1 RIC8B RIMOC1 RIT2 RITA1 RLN1 RMND5A RNASEH2A RNF123 RNF135 RNF148 RNF157 RNF168 RNF20 RNF212B RNF32 RNF40 RNF7 ROPN1L RPA3 RPA4 RPF2 RPL11 RPL14 RPL19 RPL27 RPL28 RPL29 RPL32 RPL35 RPL36AL RPL37 RPL37A RPL38 RPL3L RPL6 RPLP0 RPLP2 RPP14 RPRD1B RPS15A RPS16 RPS21 RPS26 RPS27 RPS29 RPS3 RPS4Y1 RPS7 RPS9 RPSA RRP1 RRP15 RRP36 RRP9 RSPH10B RTKN2 RTN3 RTRAF RUMY3 RUMY4 RWDD3 RYK SAC3D1 SACK1F SACM1L SAMM50 SAPCD2 SASS6 SATL1 SAV1 SAXO2 SCAP SCMH1 SCOC SCRIB SCYL1 SDAD1 SDCBP SDE2 SDK1 SEBOX SEC22A SEC61A2 SEC61G SELENOK SENP7 SEPHS1 SEPHS2 SEPTIN12 SETD6 SF1 SF3B4 SF3B5 SFPQ SFRP4 SFTPA1 SFTPA2 SGK2 SGMS2 SGO2 SH3YL1 SHANK2 SHARPIN SHISA2 SHISA3 SHISAL2B SHMT2 SHPRH SIRT1 SKA1 SKA3 SKAP2 SKIC3 SLAIN1 SLC10A1 SLC16A1 SLC16A10 SLC16A8 SLC17A7 SLC19A1 SLC19A2 SLC1A2 SLC22A10 SLC22A23 SLC22A9 SLC23A3 SLC25A10 SLC25A20 SLC25A29 SLC25A30 SLC25A37 SLC25A44 SLC25A47 SLC25A48 SLC28A1 SLC29A2 SLC2A12 SLC2A4RG SLC30A6 SLC30A7 SLC35B1 SLC35F5 SLC35F6 SLC35H1 SLC38A12 SLC38A8 SLC39A10 SLC39A4 SLC41A1 SLC43A1 SLC45A2 SLC5A11 SLC5A6 SLC66A1 SLC6A17 SLC6A8 SLC75A1 SLC7A1 SLC9A3 SLC9A7 SLIRP SLX9 SMARCAD1 SMARCD2 SMC2 SMCR8 SMIM1 SMIM2 SMIM22 SMPDL3B SMPX SNAP29 SNIP1 SNORC SNRPA SNRPA1 SNRPB SNRPE SNRPF SNRPG SNX25 SNX8 SOCS4 SOX12 SPAG5 SPATA31G1 SPATS2 SPC24 SPDL1 SPDYA SPDYE18 SPDYE21 SPDYE3 SPEF1 SPEGNB SPINK8 SPIRE1 SPP1 SPRED3 SPRYD7 SPTLC2 SPTSSA SRP19 SRP9 SRPK2 SRRM5 SRSF1 SRSF10 SRSF11 SRSF2 SRSF6 SRSF7 SSBP1 SSRP1 SSTR4 SSX1 SSX2 ST3GAL4 ST7L ST8SIA6 STAB2 STARD7 STIL STK35 STK36 STK39 STMN1 STMND1 STPG3 STRA8 STRC STRN STT3B STXBP6 STYXL1 SUDS3 SULT6B1 SUMO1 SUN1 SUPV3L1 SURF1 SUV39H2 SWI5 SYBU SYCE2 SYCP2L SYNJ2BP SYT17 TACC2 TACSTD2 TADA1 TADA2B TAF10 TAF1A TAF5 TAF5L TAS2R14 TAS2R3 TAS2R4 TAS2R5 TATDN2 TBATA TBC1D30 TBC1D31 TBC1D8B TBX10 TBX3 TCERG1 TCF20 TCTN1 TDG TDRD1 TDRD6 TEDC2 TESK1 TESMIN TET3 TEX19 TEX30 TEX46 TEX52 TEX53 TFAP4 TGIF2LY TGM6 TGS1 THAP12 THAP2 THAP9 THBS4 THOC2 THOC7 THRAP3 THRB THUMPD2 TICRR TIGD4 TIGD5 TIGD7 TIMCC TIMELESS TIMM10 TIMM17B TIMM50 TIMM8A TIMM9 TIPRL TK1 TLCD3B TM9SF4 TMA7 TMC2 TMC4 TMCC3 TMED4 TMEM11 TMEM120B TMEM131 TMEM132A TMEM132E TMEM161B TMEM170B TMEM184A TMEM190 TMEM210 TMEM223 TMEM238 TMEM25 TMEM258 TMEM260 TMEM269 TMEM33 TMEM39A TMEM52 TMEM67 TMEM94 TMEM97 TMPRSS5 TMPRSS9 TMSB15A TNFSF18 TNNI1 TNRC6A TOB1 TOMM5 TONSL TOP1MT TOP2A TOP2B TOPBP1 TOX3 TP53BP2 TPRKB TPRN TPX2 TRAF4 TRAP1 TREML1 TRIB3 TRIM33 TRIM46 TRIM52 TRIM54 TRIM58 TRIM73 TRIO TRIP13 TRMT13 TRMU TRPM1 TRRAP TSEN15 TSEN2 TSEN34 TSEN54 TSFM TSPO TSPYL6 TSSK6 TTC13 TTC17 TTC21B TTC23L TTYH3 TUBA1C TUBB2A TUBB3 TUSC2 TWF1 TWIST1 TXLNB TXN TXNDC16 TXNRD1 U2SURP UAP1 UBA6 UBAP2L UBE2C UBE2E1 UBE2E2 UBE2G2 UBE2N UBE2O UBE2Q1 UBE2S UBE2T UBN1 UBR7 UCHL5 UFC1 UGT2B28 UHMK1 UHRF1 UMPS UNC79 UPF2 UPK3BL2 UQCC3 UQCC5 UQCRHL URB2 USF3 USP21 USP39 USP42 USP48 USP49 UTP11 UTP25 UTP3 VBP1 VCF2 VCX VEGFA VHLL VIL1 VMA12 VPS28 VPS50 VPS72 VSTM2A VTI1B VXN WBP11 WDCP WDPCP WDR20 WDR26 WDR3 WDR38 WDR5 WDR62 WDR75 WNT5A XKR9 XPO1 XPOT XRCC2 YAE1 YARS1 YEATS4 YES1 YIPF4 YIPF6 YKT6 YLPM1 YOD1 ZBED11 ZBED8 ZBTB1 ZBTB11 ZBTB34 ZBTB37 ZBTB39 ZBTB42 ZBTB44 ZC3H11A ZC3H11D ZC3H14 ZC3HAV1 ZCCHC17 ZDHHC16 ZFAND2A ZFP42 ZFP62 ZFPL1 ZFPM2 ZGRF1 ZKSCAN1 ZMYM2 ZMYM4 ZMYND10 ZMYND19 ZMYND8 ZNF112 ZNF117 ZNF12 ZNF121 ZNF124 ZNF132 ZNF165 ZNF17 ZNF213 ZNF221 ZNF225 ZNF229 ZNF233 ZNF251 ZNF264 ZNF274 ZNF28 ZNF283 ZNF284 ZNF3 ZNF300 ZNF320 ZNF329 ZNF354A ZNF354B ZNF367 ZNF41 ZNF418 ZNF419 ZNF420 ZNF429 ZNF43 ZNF443 ZNF467 ZNF471 ZNF474 ZNF480 ZNF493 ZNF506 ZNF507 ZNF511 ZNF517 ZNF519 ZNF524 ZNF527 ZNF534 ZNF546 ZNF547 ZNF554 ZNF557 ZNF558 ZNF562 ZNF567 ZNF57 ZNF570 ZNF571 ZNF574 ZNF577 ZNF581 ZNF583 ZNF606 ZNF607 ZNF613 ZNF614 ZNF615 ZNF616 ZNF625 ZNF630 ZNF638 ZNF652 ZNF667 ZNF669 ZNF670 ZNF677 ZNF682 ZNF687 ZNF692 ZNF696 ZNF697 ZNF7 ZNF700 ZNF704 ZNF707 ZNF708 ZNF717 ZNF730 ZNF736 ZNF749 ZNF766 ZNF768 ZNF775 ZNF783 ZNF790 ZNF791 ZNF793 ZNF799 ZNF8 ZNF805 ZNF814 ZNF823 ZNF829 ZNF84 ZNF92 ZNF93 ZNG1B ZNG1E ZNG1F ZNHIT1 ZNRD2 ZSCAN23 ZSCAN9 ZXDC
Column: JCMM-27-1947-s004.xlsx-gene_cluster-cluster11
Caption: package, with a total of 4005, 2925, and 102 yielded from each comparison (Data **S2**)  Data S2  Click here for additional data file

Paper: PMC10339098 (part 5 of 5)
